Paper: PMC6332232
Gene lists read by software from the paper's tables and supplementary files (Rummagene). Names were converted to human gene symbols, whatever the organism studied; row order is not kept.

Column: molecules-20-19808.nxml--Human_CYPs
Caption: 1A3, 1A4, 1A6, 1A7, 1A8, 1A9, 1A10, 2B15, and 2B17 enzymes did not contribute (**Table 4**)  Formation rates of 4(S)-hydroxyevogliptin glucuronide (M4) from 50 and 300 μM 4(S)-hydroxyevogliptin (M2) in human cDNA-expressed UGTs (mean ± SD, n = 3)50 μMUGT1A1UGT1A3UGT1A4UGT1A6UGT1A7UGT1A8UGT1A9UGT1A10UGT2B4UGT2B7UGT2B15UGT2B17
Genes (12): CYP1A1, CYP1A2, CYP2A6, CYP2B6, CYP2C19, CYP2C8, CYP2C9, CYP2D6, CYP2E1, CYP2J2, CYP3A4, CYP3A5

Column: molecules-20-19808.nxml--Human_UGTs
Genes (12): UGT1A1, UGT1A10, UGT1A3, UGT1A4, UGT1A6, UGT1A7, UGT1A8, UGT1A9, UGT2B15, UGT2B17, UGT2B4, UGT2B7
